Source: Rummagene, which extracts columns of genes from supplementary tables. Genes are given as human symbols even where the study used another organism, and not in the table's order.

Genes (7): SPARCL1, DLC1, LDB2, LAMA2, LMNTD2, RYR2, NPPA
Column: life-12-00228.nxml--Gene_Symbol_1
Caption: provided in Table S1. The top 20 genes in the list are shown in **Table 2**  Top 20 genes in a feature list, as ranked by lightGBM methodLAMA2NPPALINC01958LMNTD2AC131009.2DLC1AC020978.5RYR2LDB2SPARCL1

Paper: PMC8877019
